Paper: PMC11319199
Source: Rummagene, which extracts columns of genes from supplementary tables. Genes are given as human symbols even where the study used another organism, and not in the table's order.

Column: 41588_2024_1844_MOESM4_ESM.xlsx-S2-Unnamed_5; 41588_2024_1844_MOESM4_ESM.xlsx-S3-Unnamed_2
Genes (21): MUC5B, DPP9, PLEKHA4, SFTPD, SLC22A31, TYK2, ACE2, THBS3, TAC4, EFNA1, OAS3, FBRSL1, ABO, IFNAR2, CCHCR1, LZTFL1, ELF5, NXPE3, HLA-DPB1, NR1H2, SLC6A20
